Paper: PMC5039708 (part 2 of 2)
Gene lists read by software from the paper's tables and supplementary files (Rummagene). Names were converted to human gene symbols, whatever the organism studied; row order is not kept.

Column: srep34288-s1.xls-ZOT_Q_0_05-Symbol
Caption: Supplementary Dataset 1
Genes (842): RAB31, SFN, SLC25A42, MAPKAPK2, MTHFR, PBDC1, PLAT, TP63, CCDC180, EPN3, LIFR, HFE, AKR1B10, TLR3, BACH2, NMNAT2, MIOS, TIMP2, DDX21, ETNK1, RASSF3, XYLT2, EFS, HYCC1, DNTTIP2, E2F3, NRCAM, TMEM250, TNFRSF12A, POLR3D, ZNF599, ST3GAL2, PSG6, GAB2, TRPM7, EGR2, RALGPS1, RHOBTB1, KLF10, PPRC1, SACK1D, STARD5, CRACDL, LIMK2, CNN3, NOP2, NPPB, SGMS2, ARMH4, FSIP2, C1orf162, PCNA, CPEB4, FOSL1, PRODH, CLIP2, CD109, TP53INP1, FRK, MYL5, LAMC2, ITGA2, SLC20A2, MFAP5, AFAP1L2, ST3GAL6, KLF4, OXSR1, F2RL1, KCNK1, LATS2, EMP2, SIK3, NOCT, C3orf18, PLEKHO2, NTN1, CEACAM1, MAB21L4, TIAM1, GALT, ATG101, C12orf75, UTP15, SNCAIP, SOCS3, ANO6, PCDHGB4, SMAGP, XYLT1, PIP5K1B, EGR1, NUAK2, SEH1L, EPS8L1, TASOR2, RHOD, DUSP2, GRHL2, DSG3, CDC14A, GRAMD2A, SVIL, ADGRF4, EHD1, RASAL2, S100P, CATSPERG, OASL, ADGRL3, UBASH3B, SOCS6, PALLD, PLIN2, B4GALT5, APH1B, BTBD10, HR, SLC2A12, GJA5, OSGEPL1, LRRC9, SIPA1L1, ZNF175, LIPG, HTR2C, ACSL3, MAPK4, URB1, CSF2RB, PRPF4, AEN, LAMP3, SEMA6D, ZC3H6, PARP9, FERMT2, CMTM3, PXDN, TSHZ1, PLEKHG4B, ABL1, TRIM29, CCND1, RNF222, FOXI1, ST14, CFAP65, AKR1D1, ETAA1, CD59, TMEM40, KCNH8, EIF2S2, GAREM1, SLC16A10, AVPI1, NOC3L, RNF114, IL6, RASGEF1B, P3H2, A4GALT, ARRDC2, FGD5, SCRN2, ATAD2, DOCK4, POLR1G, SLBP, ENC1, POGLUT3, STON1, SPAG9, LIMA1, GLS, GNB4, GALNT5, NTNG2, SH2D3A, APOL4, PTBP3, PMP22, ARRDC4, MAGI1, FAM78A, PIP5KL1, OVOL1, SLC19A3, CALD1, STOX1, GBGT1, E2F2, PAQR6, ZNF613, GCLC, USH1G, KLK6, CXCL8, ACTA1, IGSF11, TNFAIP3, KNDC1, SNX24, STARD4, VSIR, QSOX2, MCM2, ACTN1, ANKRD39, GTPBP4, RHOBTB2, GJA3, ARHGAP23, PLA2G4F, CBX7, SNX18, DHRS9, SYNPO, CDH10, PAK1IP1, EPHA2, ADAMTS6, CLIC4, TMEM64, FZD10, SLC35C1, SMARCA2, PAQR7, TTC7A, NFKBID, TRAK1, SPINK5, TAP2, RRP12, RELB, CRB2, VGLL1, GPR146, SAMD4A, LIF, USP43, AMOT, OXTR, GLDN, MMP15, UBE2J1, HTR4, RSRC2, NKD1, ZNF615, SLC52A1, ACVR2A, RAPGEF2, CARD10, ARHGEF17, CSRNP1, CCNYL1, TUBB2A, HSD3B1, FOSB, THBS1, PEA15, FRAT2, PLXDC2, IRAK4, ATP8A2, NT5DC3, DAGLA, CSRNP3, PTGDS, OCLN, KCNIP2, PHACTR1, WWC1, PLEKHG3, MAK16, TMEM200A, ELF1, SLC12A3, PSG4, DENND5A, COPS3, INHA, BMPER, EFHD2, IQCJ-SCHIP1, TSR1, TMEM150C, IRS1, DIRAS1, CGAS, PPP1R3C, ETS1, SORBS1, CTNNAL1, MYBBP1A, AKAP12, ATP5ME, CLTB, PKP2, ABCG2, IFIT1, JUNB, IL2RB, MYCN, GALNT6, LRCH1, PCDHGA9, TRA2B, TTC34, PRRG1, GJB3, NIP7, PLK2, ERVMER34-1, LRRC8D, SLC17A5, ZFP42, TAB3, PLEKHA4, FBN1, SERPINB8, EMP1, TBCA, CDH5, ZNF594, LMOD1, TENM4, B3GALNT1, DSE, AXIN1, MICALL1, GUCY1A2, ABHD4, TESMIN, PDLIM2, CDKN2AIP, GPR87, BCLAF1, MELK, IFIT5, DENND1C, SSUH2, ARSI, NCOA2, NIFK, IGDCC3, PTPN14, CASP7, TP53TG3D, CALM2, IFIH1, DIAPH1, ARAP2, WTIP, RASA2, MYC, NAB1, PHLDB2, RBMS2, PSTPIP2, SLC25A25, CDC42EP3, MCM10, SLC26A2, NUP35, SMAD3, NFAT5, TRIM6, MACC1, GRB10, PNO1, TGM2, SUCO, CREM, FCRL2, ADGRF1, PTPN6, SALL4, RDH10, FAM111B, RIMS3, CTSV, DERL3, ANXA3, POLR1C, TRIO, RGS16, CDHR3, KRT18, MAMDC2, JPH2, CNPY4, PBX4, SEMA7A, ZNF263, RNF19A, GBP1, EXO1, LRRC45, SULF2, GJB4, ZNF562, RNF217, BEAN1, MCM4, TRABD2A, SLC8A1, WDR43, BCL2L1, ANOS1, SIX4, LBH, ZMYND19, ANKRD1, NDFIP2, NDUFA3, EPO, POU6F2, SLC22A11, MYEOV, RDH13, AHDC1, CFAP57, MTUS2, FLNB, CLU, SLC25A32, AKAP5, C4BPB, CYP1A1, DUSP6, NR4A3, STC1, LDLR, SEMA3F, MEIS2, NOTUM, SLC34A2, CEP250, NOP16, BASP1, RAB3IP, RTKN, PSG5, PDE2A, DACT1, ZBTB21, LGALS14, NFATC2, UNG, SLC30A1, GAL, COXFA4L3, RAB11FIP1, SVEP1, PLAUR, ITGB6, IL4R, SACK1G, TUFT1, LMX1B, CATIP, DTX3L, TVP23A, OLFML1, RASEF, SRSF7, SUOX, TNFAIP1, MDFI, USP36, CLUH, NPEPPS, WNT9A, DEPTOR, IL36RN, PARVA, NAA25, TEAD1, LHFPL6, APBB1IP, TRMT61A, MUC15, TXNRD1, MYO1E, SH3BP5, DUSP5, ADAMTS18, PTPN3, ANKRD37, TPM4, MERTK, CBFB, ITM2A, APBB2, GDPD5, TNFRSF10B, SS18L1, SERPINE1, SBSPON, COL1A2, CCND2, CA5B, TACSTD2, NAB2, MVB12B, SMTNL2, TAGLN, PTK2B, VAV3, GPRC5A, PLEKHA2, JAK1, PLAU, NLRP11, RFC3, SRFBP1, ITPRID2, GRWD1, GAN, VCL, CAVIN1, MBNL3, HEXB, SENP5, APOL6, GABRB3, GPR156, RBM12, PAWR, HSD17B1, SPOPL, HOXC8, FSCN1, MAMDC4, EVC2, OGFR, CCDC8, SPTLC3, TNFRSF19, ZNF302, TTC23L, MYL9, LHX6, SLCO1A2, TNFRSF21, GIPC1, TJP1, KRT8, DDX5, GLCE, CCNE2, FOXK2, CSNK1E, KRCC1, SEMA4C, HOXC13, ZNF226, SYTL2, MAPRE2, CHLSN, POLR3E, GNL3, NOP56, TM4SF1, GNL2, SLC2A10, ZBED8, REEP3, PRAG1, HEG1, SMIM13, SLC2A8, STC2, ITGA6, MPZL1, CDCP1, IL10RA, BARD1, CLN8, PDCD5, DUSP14, NIBAN2, CFAP300, CSRP1, HSH2D, URB2, RAB9A, DNAI1, MAB21L3, NKX3-2, INPP4B, GUCY1A1, CDC25A, HRH1, CACNA1G, HOXC6, AUNIP, KCNK5, GNA12, SCD5, NECTIN3, TFPI2, RGS4, CLIC5, ZNF763, BMP6, CXCL16, ART4, PSAPL1, RGL1, PALM2AKAP2, ST6GAL1, SUSD4, KAZALD1, ADAM8, NSUN6, NLN, ARHGAP21, ITPKC, PDGFB, DNAJC25, ZNF233, PROCA1, DEGS1, GPR37, FGFR2, PAX7, GRHL3, POLR1B, ALYREF, HSPB8, PMEPA1, SLC36A1, FGFBP1, ZNF367, CCDC69, TMSB4X, POU6F1, SKP2, RIGI, EGR3, ZNF117, PANX1, RGS9, NLRP2, CORO2A, PIM1, METRNL, CHML, KCTD3, PRRG4, E2F1, MAP3K14, MCMBP, IDS, ALG2, KLHL29, LRRN1, FRMD8, L1CAM, COL12A1, RXRA, HOXB13, AGPAT5, BID, DCTD, LUZP1, SLA, MCAM, TRMT1L, DDX31, ZNF572, LYAR, ZNFX1, AHCTF1, PSG2, CNTRL, L3HYPDH, CLDN3, CRY1, MEIS1, CLDN4, CERCAM, TNNT3, ITPRIPL2, FBLIM1, EPHA4, TACC1, KIAA0040, EPSTI1, EPHA1, KIFC3, IRX4, IFT70A, SCN8A, PDLIM3, SEMA3D, CCDC85C, MYO1B, SELENOW, MMP7, SACS, ENPEP, ZNF121, SALL2, JMJD1C, ATP8B4, ENTPD4, TMTC3, SPTB, KAT2B, IL1R1, NOS2, ANXA1, UGCG, LCNL1, AMOTL1, RHPN2, HECA, PTPRE, IP6K3, GRK3, FRMD4B, IRF1, IGFBP3, ZNF432, NCOA7, CDR2L, MCM7, INHBB, TTC9, RND3, ISG15, C6orf132, STXBP6, APCDD1, TSPAN10, WDR3, CYBRD1, DAPP1, ARHGDIB, VGLL3, RNASEH2B, TNNT2, LPP, RUBCNL, OPRK1, CDC6, MAFF, ZNF439, EFNB2, LHX2, APOL3, SPATS2L, C3orf70, ANKRD33B, GAB1, NOP58, SCARA3, APOL2, CDK17, KRT20, CHORDC1, ORC6, ZNF318, TAF4B, DIRAS2, GRID2IP, NANOS1, ACACB, CAPN2, TRIM31, FMNL2, NR4A1, FJX1, ABCE1, DNAH6, PCDH18, TIMM17A, STEAP4, ZNF608, NOL6, CHEK1, MIMS2, TAP1, RNF152, KIF19, HDAC9, SLC16A13, RCSD1, PGS1, KLHDC1, TUBB6, FMNL1, ZNF512B, PDCD11, AMD1, SRSF2, CD55, C5, WWC2, TFRC, SELENOI, AGL, ENDOD1, GPR155, LAYN, ADGRL2, PLK3, SSBP1, BOK, FEN1, NKD2, UTP25, HIVEP1, PLEKHA6, GCNT3, NNMT, STK10, KRT7, RBBP8NL, JCAD, CREG2, BTBD19, CDC42EP1, TXNIP, RAD23B, NR2C2AP, BIRC3, PTS, ULK1, TP73, ISG20, ITGB8, TGFBR3, GJC1, RHBDL3, CEP85L, CYTH3

Column: srep34288-s1.xls-ZOT_FC_1_5_Q_0_05-ENSEMBL_ID
Caption: Supplementary Dataset 1
Genes (290): GPR87, TBCA, TRMT1L, SLC16A10, KIAA0040, CEP85L, MAPRE2, ZNF367, ATP5ME, CREG2, PLAT, AEN, CFAP57, TMEM150C, CA5B, PIP5KL1, GJB4, BACH2, EFS, SORBS1, MAMDC2, GALT, IGSF11, ADAMTS18, COL12A1, PAQR6, TSHZ1, GBP1, JPH2, LHX2, POU6F1, RAB31, MERTK, PTPN14, THBS1, IL10RA, FSIP2, INHBB, HEG1, TMEM200A, EMP1, OSGEPL1, GJC1, NANOS1, LMX1B, GPAT3, TTC23L, DNAI1, ARRDC4, JCAD, ZNF233, MYL5, PCDHGA9, USH1G, ITGA2, E2F1, VGLL3, ZNF594, CCDC69, PEA15, KLHDC1, CTXND1, OXTR, FGFBP1, PMP22, PAX7, PXDN, SLC52A1, STC1, PPP1R3C, C4BPB, STON1, DHRS9, SVEP1, HTR4, ZNF599, APBB1IP, GABRB3, GRID2IP, HTR2C, XYLT1, TP53TG3D, DOCK4, TFPI2, DIRAS1, BTBD19, NTNG2, F2RL1, PDLIM3, RAPGEF2, PLEKHA6, L3HYPDH, HSH2D, OLFML1, FBN1, ETS1, RUBCNL, STXBP6, CEACAM1, TP73, CACNA1G, SLC8A1, ADGRL3, MVB12B, C3orf18, NUAK2, NPPB, CALD1, ANKRD1, CNPY4, ISG15, KRCC1, CATSPERG, IRX4, SLC25A42, TTC34, RASGEF1B, DEPTOR, IFIT1, NR4A1, NKD1, HOXC6, VAV3, CFAP300, CRB2, SNCAIP, KNDC1, GNA12, COXFA4L3, LIPG, EGR2, TP63, PCDH18, OVOL1, ZNF439, PBX4, USP43, ATP8A2, RHBDL3, WNT9A, FGD5, B4GALT5, PSG5, GPR146, GAB2, APOL3, MAP3K14, CRACDL, C5, MEIS2, ITGB6, MAB21L3, GPR156, CAVIN1, BEAN1, IFT70B, VCL, MCAM, TNFRSF19, MYO1B, PDE2A, BMPER, NLRP11, GNB4, LRRC9, CDH5, RGL1, STOX1, OPRK1, FOSB, LAMP3, CDR2L, CCND1, NR4A3, FOXI1, ART4, TSPAN10, IL2RB, EGR1, FJX1, APOL4, KAT2B, KCNIP2, TRABD2A, LIFR, HRH1, DSG3, PROCA1, SSUH2, GUCY1A1, ARAP2, RIMS3, SCD5, HOXC8, LCNL1, ACTA1, CCDC8, TAGLN, SLA, PHLDB2, EGR3, CSRNP3, CATIP, SCN8A, RHOD, RCSD1, SPTB, SPINK5, PLA2G4F, ZNF175, EVC2, CCND2, RBBP8NL, GRHL3, E2F2, FOSL1, SLC2A12, SALL2, GAL, AKAP12, SLCO1A2, POU6F2, MFAP5, CDH10, HOXB13, DSE, ADGRF4, GJA3, DENND1C, VSIR, PSG4, DERL3, TNNT3, DNAH6, SLC19A3, LHX6, IL6, SLC22A11, FCRL2, RGS9, TNNT2, C1orf162, ARSI, ZNF763, DUSP5, CSF2RB, SLC35C1, KIF19, CLIP2, PCDHGB4, EPO, PPRC1, CD55, IGDCC3, SLC34A2, RHOBTB1, GVQW3, SUSD4, CCDC180, IL36RN, HSD3B1, LMOD1, ARMH4, IFT70A, GUCY1A2, IP6K3, GRAMD2A, NTN1, AKR1D1, PTK2B, ST3GAL2, DAPP1, PSAPL1, SEMA3F, FAM78A, ACACB, ADGRL2, ANOS1, SLC16A13, TENM4, NNMT, MAMDC4, NKX3-2, LGALS14, BMP6, TP53INP1, EFNB2, SFN, PSG6, CBX7

Column: srep34288-s1.xls-ZOT_FC_1_5_Q_0_05-Symbol
Caption: Supplementary Dataset 1
Genes (292): ETS1, DAPP1, JCAD, LRRC9, PPRC1, STOX1, HOXB13, ITGA2, NKX3-2, TMEM150C, LGALS14, TNNT2, RGL1, SPINK5, HSD3B1, GNB4, ARAP2, ARMH4, PROCA1, BTBD19, GRID2IP, ADAMTS18, ANOS1, SLC2A12, SCD5, KLHDC1, EFNB2, SLCO1A2, GJB4, HOXC8, KAT2B, CALD1, SNCAIP, GJA5, CBX7, ST3GAL2, HOXC6, CCND1, OVOL1, CNPY4, APOL3, STC1, GABRB3, GUCY1A1, SLC16A10, B4GALT5, GPR146, DOCK4, KCNIP2, POU6F1, VAV3, EGR1, RHBDL3, SEMA3F, GALT, FJX1, WNT9A, PHLDB2, PMP22, GPR156, MAPRE2, PCDH18, MAP3K14, ITGB6, SLC16A13, RGS9, CDH5, IDS, PLAT, NANOS1, DUSP5, MAMDC4, PLEKHA6, TRMT1L, LIFR, COXFA4L3, SLC19A3, CCDC69, IGSF11, ACACB, ARSI, RCSD1, RIMS3, HEG1, PBX4, LHX2, GBP1, MFAP5, SORBS1, VGLL3, ZNF233, ZNF439, APBB1IP, PSAPL1, VCL, AKR1D1, PCDHGA9, COL12A1, USP43, MYO1B, CATIP, IRX4, CRB2, TP63, PSG4, CFAP57, TTC34, OXTR, PCDHGB4, TENM4, TP53TG3D, CFAP300, F2RL1, ISG15, PXDN, CD55, DNAI1, EVC2, RAB31, KNDC1, C5, HSH2D, EGR3, MERTK, OLFML1, NR4A1, PSG6, LMOD1, SFN, C1orf162, PSG5, FGFBP1, TP73, FOSB, SLC25A42, CATSPERG, ACTA1, HTR4, NPPB, TNNT3, APOL4, CCND2, CEACAM1, KRCC1, ART4, TBCA, C3orf18, IQCJ-SCHIP1, DERL3, SLC22A11, DHRS9, FAM78A, LHX6, ADGRL2, CDR2L, NKD1, STXBP6, SALL2, ZNF599, BMP6, DSE, MEIS2, L3HYPDH, THBS1, SVEP1, E2F1, GJC1, ZNF763, CAVIN1, DIRAS1, DENND1C, EMP1, ATP8A2, FCRL2, PEA15, ATP5ME, EPO, RHOBTB1, ANKRD1, BMPER, NTNG2, HRH1, EGR2, USH1G, IL36RN, SUSD4, SLC35C1, XYLT1, TRABD2A, FGD5, SLC8A1, TSHZ1, SPTB, IP6K3, GAL, NLRP11, BEAN1, IL2RB, BACH2, GAB2, KIF19, PLA2G4F, TP53INP1, CCDC8, TMEM200A, CRACDL, LAMP3, FOSL1, MVB12B, SLC34A2, GRAMD2A, SCN8A, IL6, CSF2RB, MCAM, VSIR, GPR87, ZNF367, PALM2AKAP2, PPP1R3C, TXNIP, TFPI2, NSUN6, CLIP2, IGDCC3, RHOD, LIPG, OSGEPL1, IL10RA, CSRNP3, MAB21L3, GNA12, NR4A3, NUAK2, PDE2A, FSIP2, FBN1, IFT70A, MAMDC2, TAGLN, RBBP8NL, LMX1B, FOXI1, AKAP12, PAX7, IFIT1, E2F2, DEPTOR, CACNA1G, GUCY1A2, OPRK1, RAPGEF2, POU6F2, HTR2C, RUBCNL, DNAH6, ZNF175, STON1, LCNL1, MYL5, PIP5KL1, DSG3, CEP85L, EFS, CREG2, CA5B, GRHL3, NTN1, TTC23L, CDH10, PDLIM3, C4BPB, ADGRL3, NNMT, ADGRF4, ZNF594, SLC52A1, PTK2B, INHBB, ARRDC4, SLA, TNFRSF19, PAQR6, CCDC180, GJA3, AEN, SSUH2, TSPAN10, KIAA0040, JPH2, RASGEF1B, PTPN14

Column: srep34288-s1.xls-BAA-1457_ZOT_Overlap-ENSEMBL_ID
Caption: Supplementary Dataset 1
Genes (497): RNF152, RBM12, RXRA, EXO1, LCNL1, CSRNP1, RTKN, CTSV, ATP5ME, EHD1, CYP1A1, CBX7, PLEKHO2, MAB21L4, CHORDC1, ZC3H6, DIRAS2, COPS3, PANX1, NMNAT2, CCNYL1, MAPRE2, CALD1, GAB1, NOS2, PRRG1, IL6, GPAT3, PRPF4, SLC16A10, DNTTIP2, SLC36A1, RFC3, MCM4, TTC23L, SERPINB8, NOL6, MYBBP1A, LAMC2, MAK16, GPR146, ERVMER34-1, EFS, SMTNL2, TRMT1L, HTR2C, KIF19, CEP250, PCDH18, CHLSN, GPR87, MAFF, SLC25A42, RRP12, ALYREF, DSE, CLIP2, F2RL1, FOXK2, FGFR2, STK10, CAVIN1, EFNB2, CGAS, MERTK, IL36RN, PDCD5, NFATC2, GBGT1, PLIN2, CLDN4, TP73, NOP56, RDH13, POU6F1, TTC9, CDKN2AIP, ITGA2, TIMM17A, PTGDS, CEP131, TMEM150C, PIM1, VSIR, SUOX, SEMA3F, CCND2, EPO, COL12A1, ANXA1, SUSD4, FCRL2, SELENOI, IFIT5, PLK2, PKP2, BCLAF1, TRA2B, RALGPS1, QSOX2, PTK2B, SYTL2, IRF1, KLHL29, MIOS, NIFK, C3orf70, VGLL3, ATG101, PXDN, NT5DC3, TLR3, RSRC2, ZNF615, ABCE1, FMNL2, TVP23A, ELF1, IGDCC3, DUSP2, TMEM64, LIMA1, ITGB6, MAPKAPK2, ITPRID2, ENDOD1, NUAK2, DIRAS1, PAX7, B4GALT5, TENM4, GALNT6, BIRC3, ATAD2, RUBCNL, IL4R, NCOA7, E2F1, PTPN14, FSCN1, CFAP57, AMOT, SCARA3, HIVEP1, SLC22A11, CLN8, PAK1IP1, PDE2A, ZNF439, MUC15, ZNF226, EPHA4, PSG2, SH2D3A, PDGFB, SLC2A12, CERCAM, JUNB, PCDHGA9, RND3, RNASEH2B, CRY1, ZMYND19, TSHZ1, DDX5, DIAPH1, STC1, KCNIP2, MAGI1, NFAT5, ARAP2, LBH, PRODH, PRRG4, NR4A3, URB1, GLDN, CCDC69, FRMD8, RBMS2, SSBP1, SACK1D, FLNB, THBS1, ITPKC, PIP5KL1, LIMK2, EIF2S2, SLC30A1, MCM10, SPOPL, DEGS1, RASGEF1B, KRT18, DAGLA, RAB3IP, SEH1L, TACC1, PEA15, ANKRD33B, XYLT1, HOXB13, ANKRD37, MEIS2, POLR1B, PNO1, LDLR, APBB1IP, ATP8A2, ADGRL2, PHACTR1, TNNT3, GAL, KLF4, FBLIM1, MACC1, SBSPON, APOL6, CDC14A, ETS1, KLK6, NPEPPS, GJA3, PLAUR, ZNF763, LGALS14, FAM111B, CALM2, C4BPB, PSG5, CDR2L, AMD1, RGS16, TNFRSF19, CCNE2, SPINK5, CORO2A, CMTM3, HEG1, AUNIP, CRACDL, TTC7A, PPRC1, ST14, SNX18, AHDC1, FZD10, CREM, SH3BP5, GNL3, BMPER, RGL1, SMAD3, TUBB6, JPH2, NOP16, AFAP1L2, RCSD1, POLR1G, CXCL16, ABHD4, FSIP2, MCMBP, AEN, KRT7, MELK, BMP6, ISG20, MIMS2, SLC26A2, GAREM1, SLC34A2, ZBED8, PDLIM2, TGM2, GNL2, ANKRD1, ART4, TESMIN, RNF19A, MAMDC4, CLTB, B3GALNT1, POU6F2, KCNK5, CDC25A, RAB31, APBB2, TP53TG3D, NOTUM, SEMA3D, IGFBP3, ULK1, DNAH6, HOXC6, E2F2, MCAM, KAT14, WDR43, CA5B, IL10RA, MAPK4, CD55, URB2, CRB2, UNG, UBE2J1, ORC6, MYO1E, RAB9A, AKAP5, SOCS3, ADAMTS6, ETNK1, OSGEPL1, MPZL1, EPSTI1, PHLDB2, EFHD2, UTP15, NPPB, MAP3K14, PLEKHG3, TAB3, UGCG, SYNPO, UBASH3B, PDCD11, STARD4, CATIP, SLC17A5, SACK1G, PLXDC2, CCND1, FOXI1, TIAM1, PSAPL1, RHOBTB1, FEN1, TRIO, LRRC8D, EPS8L1, RIMS3, UTP25, LHX2, RNF222, OCLN, IFT70B, LYAR, CNN3, ZNF175, IRX4, NOP2, COL1A2, OXSR1, CPEB4, MAB21L3, IDS, MAMDC2, TIMP2, ZNF367, LIF, MVB12B, JAK1, KIFC3, DDX21, TACSTD2, IFIT1, CCDC85C, JMJD1C, CEP85L, PALLD, PLEKHA2, CLIC5, P3H2, SLCO1A2, NAA25, NUP35, LPP, AHCTF1, ANO6, STOX1, ZNF608, DAPP1, SRFBP1, SERPINE1, TWNK, SIK3, LMOD1, TP63, TNFRSF10B, MEIS1, EPHA2, GNA12, DDX31, INHBB, MYEOV, MFAP5, E2F3, NIP7, L1CAM, MCM7, IFIH1, GTPBP4, ADGRF4, LRRC45, PCNA, TASOR2, USP43, CTNNAL1, IFT70A, CDC6, SRSF2, HYCC1, EVC2, ABCG2, MBNL3, CBFB, RHPN2, CARD10, PLAU, LHFPL6, CLDN3, WDR3, WTIP, MARCHF9, GPRC5A, ANKRD39, TRMT61A, GRHL3, TXNRD1, IL2RB, JCAD, TMEM40, NOCT, SVIL, MYC, FGD5, GPR155, TRIM29, S100P, ENC1, CNTRL, PLA2G4F, NECTIN3, ST3GAL6, GLS, STC2, NOP58, GRWD1, SMAGP, GAB2, PAQR7, CLU, LRCH1, CSNK1E, RGS4, ITGB8, SLC12A3, RBBP8NL, HR, SLC25A32, GIPC1, KRCC1, NTNG2, ZNF432, INHA, C12orf75, STON1, NAB2, KCNH8, LUZP1, GVQW3, GJB3, SPTLC3, CDH10, CSRNP3, LAYN, CREG2, CLUH, ACVR2A, TRPM7, CYBRD1, MICALL1, SCD5, AMOTL1, SRSF7, POLR3E, PLEKHA4, OPRK1, PPP1R3C, PBX4, IL1R1, NLRP2, EMP2, TRAK1, KAZALD1

Column: srep34288-s1.xls-BAA-1457_ZOT_Overlap-Symbol
Caption: Supplementary Dataset 1
Genes (493): POU6F1, MCAM, MEIS1, UTP25, DNTTIP2, NT5DC3, E2F3, ZC3H6, ZNF175, ANKRD39, RDH13, ZBED8, CLU, MAPK4, BCLAF1, P3H2, PRODH, ACVR2A, PAX7, CALD1, ULK1, CNTRL, UGCG, ANXA1, MVB12B, ISG20, ANO6, CYP1A1, PTGDS, FSIP2, TGM2, DUSP2, SSBP1, TUBB6, ELF1, PBX4, LRCH1, MAPKAPK2, ABCE1, TACC1, C12orf75, SYNPO, BMPER, KRT18, SVIL, SLC25A32, AMD1, SLC16A10, S100P, SNX18, INHA, AHDC1, TLR3, SCD5, PLEKHG3, AHCTF1, KIF19, CCNYL1, MIOS, AFAP1L2, PLEKHA4, RALGPS1, TRAK1, NPPB, KCNH8, TMEM40, PPRC1, ITGB6, DDX5, MBNL3, CSNK1E, CLN8, HOXB13, CDC25A, GJB3, PAQR7, TXNIP, USP43, B4GALT5, IL1R1, GBGT1, IL36RN, MUC15, LRRC45, TASOR2, KCNIP2, ABCG2, STOX1, E2F2, JPH2, PLAU, PIM1, CCNE2, POLR1G, EFHD2, MELK, SACK1G, CLIP2, CD55, RTKN, SLC26A2, LHFPL6, SERPINE1, RND3, SRSF2, JAK1, ITGA2, MICALL1, PNO1, NTNG2, TACSTD2, IGDCC3, FLNB, LAYN, EPS8L1, CLIC5, ITPRID2, CARD10, IFT70A, LDLR, CFAP57, TNFRSF10B, B3GALNT1, DEGS1, TENM4, NFAT5, MAB21L3, C4BPB, ATP8A2, SLCO1A2, PKP2, SPINK5, RGL1, CXCL16, ZNF608, GAB2, SMAGP, PALLD, PRPF4, NOP56, AMOT, HYCC1, IFIT1, LPP, FBLIM1, TRMT1L, TIAM1, SLC2A12, MAGI1, LUZP1, TRIM29, GAREM1, ABHD4, STK10, MCM10, NOS2, IL10RA, SLC30A1, NFATC2, ENC1, CDKN2AIP, PCDHGA9, MCMBP, RHPN2, CDC6, IFIT5, TSHZ1, NOTUM, STARD4, HR, DAPP1, TTC7A, ADGRL2, PCNA, TRMT61A, KRCC1, CLDN4, ANKRD37, POLR3E, OCLN, LAMC2, ARAP2, TTC23L, CAVIN1, RBBP8NL, TNNT3, MYO1E, SUSD4, IDS, RIMS3, TP53TG3D, ADAMTS6, CSRNP1, NIP7, MAMDC2, RGS4, ITGB8, PLA2G4F, CBFB, NOP2, APBB1IP, FOXI1, SMAD3, GTPBP4, PLIN2, FSCN1, NOP58, BMP6, COPS3, EPO, GPR87, RXRA, GIPC1, CYBRD1, RASGEF1B, MYEOV, LCNL1, PDCD5, SPOPL, TVP23A, DIRAS2, CCND2, IRX4, PALM2AKAP2, DDX31, EFNB2, NAA25, IFIH1, CMTM3, SIK3, CLUH, PXDN, RFC3, MCM7, POU6F2, TESMIN, EIF2S2, DIRAS1, MAMDC4, CREG2, DNAH6, TRPM7, CHLSN, KIFC3, LIMA1, PPP1R3C, C3orf70, NCOA7, KLF4, SERPINB8, XYLT1, PSG2, EPSTI1, GNA12, PLAUR, SBSPON, SEMA3D, NR4A3, ZNF763, GLDN, ZNF367, RCSD1, ANKRD33B, RNF152, WTIP, PDE2A, SLC36A1, FAM111B, AKAP5, CGAS, GPRC5A, TIMP2, GNL2, TIMM17A, SOCS3, MYC, EVC2, ZMYND19, IRF1, FRMD8, ST14, RRP12, FEN1, SCARA3, IL2RB, RNF222, MERTK, JUNB, SYTL2, EXO1, MACC1, CLTB, KLK6, CEP250, JCAD, PEA15, CPEB4, LYAR, CCDC69, ALYREF, CRACDL, ANKRD1, COL12A1, UTP15, EPHA4, CERCAM, SPTLC3, CDC14A, QSOX2, PLK2, MEIS2, ZNF226, NLRP2, URB2, RGS16, NOCT, BIRC3, CSRNP3, GALNT6, L1CAM, GPR146, PTPN14, GAL, FMNL2, IGFBP3, TXNRD1, TMEM64, INHBB, THBS1, STC1, DAGLA, RNF19A, ATG101, DSE, GRHL3, MAFF, MIMS2, SH2D3A, NPEPPS, CALM2, SH3BP5, PDLIM2, TNFRSF19, KLHL29, FGD5, SLC22A11, ART4, PHLDB2, DDX21, NOL6, RAB9A, ZNF615, ENDOD1, LRRC8D, PTK2B, PSG5, SMTNL2, F2RL1, WDR3, AUNIP, CREM, HTR2C, PRAG1, NOP16, KRT7, SELENOI, NIFK, STC2, FCRL2, LMOD1, URB1, CRB2, STON1, ERVMER34-1, TMEM150C, SACK1D, CTNNAL1, TP63, KAZALD1, ITPKC, UNG, IL4R, FZD10, NMNAT2, NUP35, CTSV, SLC34A2, MCM4, CBX7, MAPRE2, JMJD1C, RUBCNL, OPRK1, EHD1, CRY1, LBH, NECTIN3, ZNF432, OSGEPL1, MAP3K14, GPR155, PDCD11, ST3GAL6, UBE2J1, EMP2, OXSR1, PRRG4, TRA2B, SRSF7, TTC9, APOL6, MFAP5, GNL3, NUAK2, NAB2, SRFBP1, PLEKHO2, APBB2, ETNK1, CDR2L, MAK16, RNASEH2B, LHX2, RAB31, PDGFB, GRWD1, VSIR, TP73, HIVEP1, GAB1, TRIO, COL1A2, ETS1, ATAD2, PCDH18, CDH10, PSAPL1, MYBBP1A, CCND1, MAB21L4, SUOX, SLC17A5, VGLL3, RSRC2, AEN, LIF, EPHA2, DIAPH1, GLS, PANX1, PRRG1, FGFR2, GJA3, CLDN3, ZNF439, PLEKHA2, PIP5KL1, CCDC85C, HOXC6, WDR43, EFS, PAK1IP1, POLR1B, PLXDC2, RAB3IP, RBMS2, ATP5ME, RBM12, IL6, RHOBTB1, TAB3, FOXK2, LIMK2, ORC6, MPZL1, SLC25A42, CEP85L, ADGRF4, CATIP, SLC12A3, CHORDC1, AMOTL1, CA5B, E2F1, UBASH3B, LGALS14, PHACTR1, SEH1L, CNN3, CORO2A, HEG1, SEMA3F, KCNK5

Column: srep34288-s3.xls-Methods-Genes
Caption: Supplementary Dataset 3
Genes (8): CYP1A1, GAPDH, NOTCH3, MT1E, RPLP0, CYP26A1, NPPB, HEY1

Column: srep34288.nxml--Strain
Caption: The differential expression of PRRs and related transcripts following exposure to ZOT were examined (**Table 3**)  Regulation of important transcripts associated with pattern recognition receptor signaling pathways upon exposure to C. concisus Zonula occludens toxinNLRP20.55TLR3CASP7CXCL16IL61.44IRF1
Genes (8): HDAC1, HSPA8, UVRAG, MAPK14, EIF4G1, PIK3C3, MTOR, MAP1LC3B

Column: srep34288.nxml--Type
Genes (21): CLEC4C, IRF6, IRF3, CASP9, TRIM63, IL34, TLR7, CASP3, IRF2, NLRP7, NBR1, NLRP9, CXCL16, DCLK3, CLEC4F, IL18, CXCL14, IL9, OPTN, CXCL12, CASP4

Column: srep34288.nxml--ENSEMBL_ID
Genes (8): CASP7, IRF1, IL6, NLRP11, NLRP2, TLR3, CXCL16, CXCL8

Column: srep34288.nxml--Gene
Genes (6): CXCL16, TLR3, CASP7, NLRP2, IL6, IRF1
